Paper: PMC9867739
Gene lists read by software from the paper's tables and supplementary files (Rummagene). Names were converted to human gene symbols, whatever the organism studied; row order is not kept.

Column: 41467_2023_35833_MOESM12_ESM.xlsx-Supplementary_Data_9-Supplementary_Data_9_Differential_SE_ranks
Caption: Super-enhancers (SEs) and typical enhancers (TEs) were identified using ROSE2 (https://pypi.org/project/rose2/)17 (Supplementary Fig. S**9**)  Supplementary Data 9
Genes (119): AHDC1, AHR, AKNA, ARID1A, ARID2, ARID5B, ARNT2, BARX2, BCL11B, BCL6, BHLHE41, CASZ1, CEBPD, CREB3L2, CREB5, CUX1, DMRT2, DOT1L, EEA1, ELF3, ELF4, ELK4, EMX2, EPAS1, ERF, ETS1, ETV6, FOS, FOSL2, FOXC1, FOXK1, FOXO1, FOXO3, FOXP2, GATA2, GLIS2, GLIS3, GTF2I, GTF2IRD1, HEY1, HEY2, HIC1, HIF1A, HNF1B, ID1, ID2, ID3, IRF1, IRF2, IRX3, JUN, JUNB, KLF13, KLF6, MAF, MAFK, MBNL2, MECOM, MEF2D, MEIS1, MLXIP, MXI1, NFE2L1, NFE2L2, NFIA, NFIB, NFIC, NKX6-1, NR1H4, NR2F2, NR3C1, NR3C2, NR4A1, PAX2, PAX8, POU3F3, PRDM16, RARA, RFX2, RREB1, RUNX2, SALL1, SETBP1, SIM1, SIX1, SMAD3, SOX4, SOX9, SP1, SP3, SPEN, TBX2, TEAD1, TFCP2L1, TFEB, TGIF1, THRA, THRB, TOX3, TSC22D2, TSHZ1, UBTF, VDR, ZBTB1, ZBTB10, ZBTB7B, ZEB2, ZFAT, ZFHX3, ZNF217, ZNF250, ZNF395, ZNF462, ZNF503, ZNF592, ZNF608, ZNF611, ZNF618, ZNF771

Column: 41467_2023_35833_MOESM15_ESM.xlsx-Supplementary_Data_12-Supplementary_Data_12_Meta-analysis
Caption: (N = 20, chRCC; N = 14, pRCC; N = 16, ccRCC) (Supplementary Data **12**)  Supplementary Data 12
Genes (50): AHR, ARNT2, BARX2, BCL6, BHLHE41, DDIT3, DMRT2, ELF3, EPAS1, ESRRA, ETS1, FOXC1, FOXI1, FOXJ3, FOXP1, FOXQ1, GATA2, HNF1B, HOXA10, HOXA3, HOXA7, ID1, IRF1, IRX3, JUNB, MAF, MBNL2, MECOM, MXI1, NKX6-1, NR1H4, NR2F2, NR3C1, NR4A1, PAX2, PRDM4, SMAD3, SOX4, SOX9, TBX2, TEF, TFCP2L1, TGIF1, THRB, TSC22D3, VDR, ZBTB7B, ZEB2, ZNF395, ZNF503

Column: 41467_2023_35833_MOESM16_ESM.xlsx-Supplementary_Data_13-Supplementary_Data_13_CM_Data
Caption: with improved overall survival in the entire cohort of patients with ccRCC (Supplementary Data **13**)  Supplementary Data 13
Genes (49): AHR, ARNT2, BARX2, BCL6, BHLHE41, DDIT3, DMRT2, ELF3, EPAS1, ESRRA, ETS1, FOXC1, FOXI1, FOXJ3, FOXP1, FOXQ1, GATA2, HOXA10, HOXA3, HOXA7, ID1, IRF1, IRX3, JUNB, MAF, MBNL2, MECOM, MXI1, NKX6-1, NR1H4, NR2F2, NR3C1, NR4A1, PAX2, PRDM4, SMAD3, SOX4, SOX9, TBX2, TEF, TFCP2L1, TGIF1, THRB, TSC22D3, VDR, ZBTB7B, ZEB2, ZNF395, ZNF503

Column: 41467_2023_35833_MOESM6_ESM.xlsx-Supplementary_Data_3-Unnamed_1
Caption: alterations (see “Methods”) in such commonly mutated genes in RCC (VHL, PBRM1, BAP1, and TP5**3**)  Supplementary Data 3
Genes (119): ALK, ARID1A, ARID1B, ARID2, ATM, AURKA, BAP1, BCOR, BRAF, BRCA2, BRD3, BUB1B, CARD11, CBLB, CCNE1, CDC73, CDH4, CDKN1A, CDKN1C, CHEK2, CIC, COL7A1, CSF3R, CTCF, DCLRE1C, DICER1, DIS3L2, DOCK8, ENG, EP300, EPHA5, ERBB3, ERCC2, ERCC6, ETV6, EXO1, EXT1, EXT2, FAH, FANCA, FANCI, FANCM, FAT1, FBXW7, FLT1, FLT4, GEN1, GLI2, GLI3, GNAS, GPC3, HABP2, HOXB13, IGF1R, ITK, JAK2, JAK3, JAZF1, KCNQ1, KDM5A, KDM5C, KIF1B, KMT2D, MAP3K1, MCL1, MED12, MET, MTOR, MUS81, MYB, NEIL2, NEIL3, NF1, NF2, NOTCH1, NOTCH3, NSD1, NSD2, NSD3, OGG1, PBRM1, PDGFRB, PMS2, POLD1, POLE, PRDM1, PRF1, PRPF40B, PTCH1, PTPN14, RAD52, RASA1, RB1, RECQL4, RHBDF2, RHOT1, RIF1, RUNX1, SETD2, SF3B1, SH2B3, SLC34A2, SLX4, SMO, SOCS1, SOX9, TCF3, TERT, TET2, TP53, TP53BP1, TRAF7, TSC2, USP8, VHL, XPC, XRCC3, XRCC6, ZNF217

Column: 41467_2023_35833_MOESM14_ESM.xlsx-Supplementary_Data_11-Supplementary_Data_11_Differential_CES
Caption: in more than one analysis (“Methods”, Supplementary Figs. S5A-S5J and S6 and Supplementary Data 5–**11**)  Supplementary Data 11
Genes (87): ARID3A, BBX, BCL6, BHLHE40, BHLHE41, DBP, DMRT2, E2F3, EHF, ELF3, ELF4, EMX2, ETS1, ETV6, FOS, FOXC1, FOXI1, FOXJ2, FOXK1, FOXO1, FOXO3, FOXP1, FOXP2, FOXQ1, GATA2, GLIS3, HIC1, HNF1B, HOXA1, HOXA10, HOXA3, HOXA4, HOXA5, HOXA6, HOXA7, HOXA9, HOXB3, HOXB4, HOXB5, HOXB7, HOXB8, HOXB9, HOXD8, HOXD9, IRF1, IRF2, KLF13, KLF16, KLF3, KLF7, KLF9, MAF, MAFK, MEF2A, MEF2D, NFAT5, NFE2L2, NFIB, NFIC, NFKB1, NKX6-1, NR2F2, NR3C1, NR4A1, NR4A2, PAX8, POU3F3, PPARA, RFX1, RFX2, RREB1, RUNX1, RXRA, SMAD3, SOX13, SOX4, SP1, TBX2, TFAP2A, TFCP2L1, TGIF1, THRB, VDR, YY1, ZBTB16, ZBTB7A, ZBTB7B

Column: 41467_2023_35833_MOESM10_ESM.xlsx-Supplementary_Data_7-Unnamed_1; 41467_2023_35833_MOESM32_ESM.xlsx-Fig_3B_Supplementary_Fig_5B-D-Unnamed_1
Caption: TFs. Considering a set of transcription factors detailed previously108,109, we got a list of 16**7**  Supplementary Data 7
Genes (36): ARNT2, BHLHE41, CUX1, DDIT3, DMRT2, EPAS1, ESRRA, ETS1, FOXI1, FOXJ3, GLIS2, HNF1B, KLF10, KLF6, KLF9, LTF, MAF, MECOM, MEF2A, MXI1, NFAT5, NR2F2, NR3C1, NR3C2, NR4A1, PAX2, PAX8, PRDM4, SLC2A4RG, TBX2, TEF, TFCP2L1, TSC22D3, VDR, ZHX3, ZNF395

Column: 41467_2023_35833_MOESM32_ESM.xlsx-Fig_3B_Supplementary_Fig_5G-H-Source_Data_for_Figure_3B_and_Supplementary_Fig_5G-H_Source_data_for_heatmaps_in_Figure_3B_Supplementary_Fig_5G-H; 41467_2023_35833_MOESM13_ESM.xlsx-Supplementary_Data_10-Supplementary_Data_10_CES
Caption: rest, FDR < 0.1, minimum CES = 0.05 (Supplementary Fig. S5H and Supplementary Data **10**)  Supplementary Data 10
Genes (167): AHR, ARID3A, ATF3, BACH1, BARX2, BBX, BCL6, BCL6B, BHLHE40, BHLHE41, CEBPD, DBP, DEAF1, DMRT2, E2F3, EBF1, EHF, ELF3, ELF4, ELK3, ELK4, EMX2, ERF, ERG, ESR2, ESRRG, ETS1, ETS2, ETV3, ETV6, FOS, FOSL2, FOXC1, FOXF1, FOXI1, FOXJ2, FOXK1, FOXL1, FOXO1, FOXO3, FOXP1, FOXP2, FOXQ1, GATA2, GATA3, GLIS2, GLIS3, GRHL2, HBP1, HES1, HIC1, HNF1A, HNF1B, HOXA1, HOXA10, HOXA11, HOXA2, HOXA3, HOXA4, HOXA5, HOXA6, HOXA7, HOXA9, HOXB3, HOXB4, HOXB5, HOXB7, HOXB8, HOXB9, HOXC10, HOXC11, HOXC4, HOXC9, HOXD10, HOXD8, HOXD9, HSF4, IRF1, IRF2, IRF8, JUN, JUNB, JUND, KLF11, KLF13, KLF15, KLF16, KLF3, KLF4, KLF7, KLF9, LHX9, MAF, MAFB, MAFF, MAFK, MAZ, MECOM, MEF2A, MEF2D, MEOX2, MNT, MYC, NFAT5, NFATC1, NFE2L2, NFIA, NFIB, NFIC, NFKB1, NFYA, NKX6-1, NR2F1, NR2F2, NR3C1, NR4A1, NR4A2, PATZ1, PAX2, PAX8, PBX3, POU3F3, PPARA, PPARG, RARA, RARB, RARG, RFX1, RFX2, RORC, RREB1, RUNX1, RUNX3, RXRA, SIX1, SMAD1, SMAD3, SOX12, SOX13, SOX4, SP1, SPI1, SREBF1, SREBF2, SRF, STAT3, TBX15, TBX2, TCF3, TCF7, TCF7L2, TEAD1, TEAD3, TEF, TFAP2A, TFAP4, TFCP2L1, TGIF1, THRB, TP53, VDR, XBP1, YY1, ZBTB16, ZBTB7A, ZBTB7B, ZNF217

Column: 41467_2023_35833_MOESM27_ESM.xlsx-Supplementary_Data_24-Unnamed_2
Caption: Supplementary Data 24
Genes (1453): A4GALT, AASDH, ABCC1, ABCD4, ABCG1, ABHD2, ABHD8, ABLIM2, ABLIM3, ABR, ABTB1, ABTB2, ACCS, ACER2, ACER3, ACOT4, ACSF3, ACSS2, ACSS3, ACTN1, ACVR1, ADAM10, ADAM12, ADAM19, ADAM22, ADAMTS17, ADCY2, ADCY9, ADIPOR2, ADNP, ADORA2A, AFAP1, AFF1, AFG3L2, AKAP13, AKAP5, AKIP1, AKR1B1, AKR1C2, AKTIP, ALCAM, ALDH1A2, ALDH7A1, ALKBH1, ALKBH2, ALPK2, ALPK3, AMT, ANG, ANGEL1, ANGPT2, ANK1, ANK2, ANKDD1A, ANKRD33B, ANKRD46, ANKS1B, ANO1, ANO4, ANXA1, ANXA3, ANXA5, ANXA6, AOAH, AP1M1, AP2A2, AP3M2, AP4E1, AP4S1, AP5B1, APBB2, APCDD1L, APLP2, APOL3, APOLD1, APP, APPL2, AQP9, AREL1, ARF6, ARFGAP3, ARHGAP12, ARHGAP18, ARHGAP24, ARHGAP25, ARHGAP26, ARHGAP35, ARHGAP42, ARHGDIB, ARHGEF12, ARHGEF28, ARHGEF3, ARHGEF37, ARHGEF38, ARK2N, ARL2BP, ARL4A, ARNT2, ARRDC2, ART4, ASAP1, ASAP2, ASL, ASNS, ATF7IP, ATG7, ATL1, ATMIN, ATP10D, ATP11A, ATP2C2, ATP6V1B2, ATP6V1C1, ATP6V1H, ATP8B1, ATP8B4, ATP9A, ATP9B, ATXN1, ATXN1L, ATXN7L1, AVL9, B4GALT5, BAIAP2L1, BARX2, BBOX1, BCAM, BCAR1, BCAS1, BCAS4, BCL2, BCL2L10, BCL2L13, BCL2L14, BCL7A, BDKRB1, BEST1, BHLHE40, BICD1, BIRC3, BLTP1, BPGM, BRD4, BRI3, BTBD16, BTBD2, C11orf96, C12orf76, C15orf62, C19orf44, C19orf53, C1GALT1, C1QTNF3, C1QTNF6, C2CD4A, C2CD4B, C3orf70, C4orf36, C4orf51, C5orf58, C7orf25, C9orf72, CA2, CABLES1, CACNA1C, CADM4, CALD1, CAMK2B, CAMK2D, CAMKK2, CAND1, CAPN12, CAPN7, CAPRIN1, CARD10, CARD11, CARD8, CARHSP1, CASR, CAST, CASZ1, CAV2, CBR1, CBX7, CCDC15, CCDC34, CCDC8, CCDC88C, CCDC91, CCL18, CCL22, CCNE1, CCNK, CCT5, CCT8, CD180, CD274, CD36, CD5, CD82, CD9, CD93, CDC42SE2, CDC50B, CDCA7L, CDCP1, CDH1, CDH17, CDH2, CDH4, CDH6, CDK14, CDKL1, CDKN1B, CDON, CDYL2, CEBPB, CELSR1, CEP72, CEP76, CERK, CERS4, CFAP418, CFAP90, CFDP1, CFTR, CGNL1, CHD2, CHD6, CHD7, CHD9, CHID1, CHKA, CHMP7, CHN2, CHRAC1, CHST11, CHST15, CHSY1, CIB1, CIITA, CIT, CKB, CLDN14, CLEC16A, CLEC7A, CLIC4, CLIP2, CLK4, CLMN, CLNK, CMC2, CMIP, CMKLR1, CNDP2, CNKSR3, CNN3, CNOT4, COA1, COBL, COL14A1, COL22A1, COL23A1, COL4A1, COL4A2, COL6A2, COMMD8, COQ6, CORO1C, CORO2B, COX17, COX19, COX4I2, COX8A, CPEB3, CPEB4, CPM, CPPED1, CPT1B, CRADD, CRCP, CREB3L2, CREB5, CREBL2, CRISPLD2, CRNKL1, CRTC3, CRYBB3, CSGALNACT1, CSNK1G1, CSTB, CTIF, CTSB, CTSC, CTSD, CTTNBP2, CTU2, CUEDC1, CUX1, CXCL13, CXCL14, CXCR5, CXCR6, CYB5A, CYB5B, CYB5R2, CYP24A1, CYP2D6, CYP2W1, CYP8B1, DAAM1, DAB2, DAG1, DAGLB, DAP, DAPK2, DAZAP2, DCAF5, DCLK1, DDIT4, DDX11, DDX60L, DECR2, DEF8, DEGS2, DENND2A, DENND3, DENND4C, DEPDC5, DEPTOR, DERA, DERL1, DERL3, DEXI, DGKI, DIP2A, DIXDC1, DLD, DLG2, DLGAP1, DLST, DMGDH, DMXL2, DNAAF1, DNAH5, DNAJA3, DNAJB1, DNAJB6, DNAJC5B, DNAL4, DNASE1, DNASE2B, DNM1L, DOCK10, DOCK4, DOCK8, DPAGT1, DPF3, DPY19L1, DPYSL2, DRAM1, DROSHA, DSCC1, DTNA, DUOXA1, DUSP10, DUSP16, DUSP4, DUSP6, DYRK1A, EBAG9, EDAR, EED, EEIG2, EEPD1, EFNA5, EFR3A, EGFR, EID3, EIF2B2, EIF3B, EIF3D, EIF4A2, ELAVL1, ELF2, ELK3, ELMO1, ELN, ELP3, EMILIN3, ENOSF1, ENPEP, ENTPD1, ENTPD6, ENTREP1, EPAS1, EPB41L3, EPB41L4A, EPS8, EPS8L1, ERC1, ERCC4, ERGIC1, ETNK2, ETS1, ETV1, ETV6, EVA1C, EVC, EVL, EXOSC7, EXT1, EYA3, F2RL3, FA2H, FAM107B, FAM110A, FAM110B, FAM133B, FAM13A, FAM151A, FAM168A, FAM193A, FAM20C, FAM220A, FAM43A, FAM53A, FAM91A1, FAN1, FANCA, FAR2, FAT1, FAT3, FAXDC2, FBLN5, FBRSL1, FBXL22, FBXO17, FBXO21, FBXO27, FBXO32, FBXO34, FBXO7, FCGBP, FEM1B, FER1L6, FERMT2, FERRY3, FGD4, FGD6, FGF12, FHDC1, FHIT, FHOD3, FLNB, FLRT1, FMN1, FNDC3B, FNIP2, FOS, FOXI1, FOXK1, FOXM1, FOXN3, FOXP2, FPR2, FRMD4A, FRMD4B, FSIP1, FSTL3, FTH1, FTO, FUT4, FXN, FXYD2, FZD4, GAB2, GABARAPL2, GABRB3, GABRP, GAL3ST1, GALNT10, GALNT2, GAS2L3, GATM, GBE1, GCNT4, GEM, GIMAP4, GIMAP7, GJA4, GLDC, GLIS3, GLYATL1, GNA12, GNAQ, GNAS, GNG2, GNG7, GNPDA1, GNPTAB, GPBP1, GPCPD1, GPD1L, GPER1, GPIHBP1, GPR132, GPR15, GPR160, GPR85, GPRC5C, GPRIN3, GPX4, GRAMD4, GRB10, GRHL2, GRHPR, GRIK4, GRIN2A, GRK5, GSAP, GSDMD, GSE1, GSTP1, GTF2E2, GTF2IRD1, HACL1, HAPSTR1, HAVCR1, HDAC10, HDAC7, HDAC9, HERC3, HERPUD1, HEXIM1, HEY1, HGD, HHLA2, HIP1, HIPK2, HIPK3, HIRIP3, HLA-DMB, HLA-DQA1, HMBOX1, HMGCR, HMOX2, HNRNPC, HOMER3, HPS3, HRH1, HS3ST1, HSD17B12, HSD17B2, HSH2D, HSPA6, HSPB1, HSPBAP1, HTRA4, HVCN1, IBSP, IDH3A, IDO1, IFITM2, IFNAR1, IGF1, IGF1R, IGFBP7, IKZF1, IL10, IL10RA, IL12RB1, IL1RAP, IL2RA, IL34, IL4R, ILK, IMP3, IMPA2, INCENP, INHBE, INMT, INO80C, INPP5A, INPP5D, INSR, INTS10, INTS9, IPO7, IQGAP1, IQGAP2, IQSEC1, IRF1, IRF2, IRF2BPL, ISCU, ITGA1, ITGA11, ITGA2, ITGB5, ITGB8, ITPR2, ITSN1, IVD, JAK2, JAZF1, JDP2, JPH3, KALRN, KANK1, KAZN, KCNA5, KCNIP1, KCNJ1, KCNJ15, KCNJ6, KCNN4, KCNQ1, KCNS1, KCTD1, KCTD14, KCTD15, KCTD7, KDELR2, KDM2B, KDM4B, KDM4C, KDM8, KIAA0232, KIAA1549, KIAA1549L, KIAA1671, KIF13B, KIF16B, KITLG, KLF13, KLF15, KLF2, KLF9, KLHDC4, KLHL8, KLK15, KLRC4, KNOP1, KRT8, LAIR1, LAMA1, LAMA3, LANCL2, LAPTM4B, LDAF1, LDHD, LDLRAD4, LEMD2, LGMN, LHFPL2, LHPP, LILRA4, LIMA1, LIMCH1, LIMD1, LIMS1, LIN7B, LINGO1, LITAF, LMO1, LOXL2, LPCAT1, LPIN2, LPP, LRIT3, LRP5, LRRC23, LRRC28, LRRC32, LRRC37A, LRRC57, LRRFIP1, LRRK1, LSAMP, LSM14A, LSM5, LTA4H, LTBP2, LTBP4, LURAP1L, LY6K, LYN, LZTS1, MACF1, MACROD2, MAD1L1, MAF, MAFB, MAFF, MAGI2, MAML2, MAML3, MAN2A1, MANSC1, MAP1LC3A, MAP2K3, MAP3K13, MAP3K9, MAPK11, MAPK1IP1L, MAPRE2, MARK2, MARK3, MAST4, MATCAP2, MATN2, MB, MBD1, MBNL1, MBP, MCC, MCCC1, MCCC2, MCFD2, MCHR1, MCM5, MCTP2, ME3, MED15, MED26, MED28, MED29, MEF2A, MEF2D, MEGF11, MEN1, MET, METTL2B, METTL4, MFAP5, MFHAS1, MGA, MGAT3, MGLL, MGP, MGST2, MICAL3, MIOS, MITF, MKRN1, MLXIP, MMAA, MMEL1, MMP2, MMP9, MOB3B, MOCOS, MPHOSPH9, MPPE1, MPV17L, MPZL3, MRO, MRPL17, MRPL21, MRPL28, MRPL48, MRPL49, MRPL52, MRPL54, MRPS35, MTAP, MTDH, MTHFD1L, MTHFS, MTMR12, MTMR2, MTPN, MTSS1, MTUS1, MUC13, MYEOV, MYH9, MYL12A, MYO10, MYO1E, MYO5A, MYO7A, MYOM1, MYRF, MYT1, N4BP1, N4BP3, NAA20, NAB2, NAMPT, NAP1L5, NAPSA, NAT10, NAT8, NBEAL2, NCALD, NCEH1, NCF2, NCK1, NCOA2, NCOR2, NDC80, NDRG1, NDST1, NDUFA7, NDUFAF6, NDUFB4, NDUFB9, NDUFV2, NEDD4, NEDD4L, NEDD9, NFAM1, NFATC1, NFATC2, NFIB, NFIC, NFKB1, NFKBIA, NINL, NIPSNAP1, NKIRAS1, NLGN1, NLRC5, NLRP6, NMRK1, NMT1, NNMT, NOD1, NOP10, NOP14, NPC1, NPC1L1, NPM1, NR1H2, NR2C1, NR4A1, NRCAM, NRDE2, NREP, NRXN3, NSMCE2, NSUN7, NUAK1, NUB1, NUBP1, NUDCD3, NUDT1, NUP54, OAS1, OGDH, OPA3, OPCML, ORAI1, OSBPL11, OSBPL1A, OSBPL3, OSBPL5, OSGIN1, OSGIN2, OSM, OTUD7A, OXR1, P2RX7, PACS1, PACSIN2, PAG1, PAM, PANX2, PAQR4, PARD6B, PARP10, PARP12, PARP9, PARVB, PCBD2, PCDH1, PCDHGC3, PCK1, PCNA, PCSK6, PCYOX1L, PDAP1, PDE1C, PDE4D, PDE8A, PDE9A, PDGFC, PDGFRB, PDIA5, PDK4, PDLIM5, PDX1, PDXK, PDZD2, PDZRN4, PEBP1, PEBP4, PELI2, PELO, PEX26, PFDN1, PGAM5, PGCKA1, PGF, PGM2, PHLDA1, PHLDB2, PHYKPL, PI4KA, PICALM, PIF1, PIGG, PIK3C2A, PIK3CB, PIK3R1, PIM1, PINLYP, PITPNM2, PIWIL4, PKD1L2, PKD1L3, PKD2L1, PKDCC, PKIG, PKMYT1, PKP3, PLA2G4C, PLA2G4D, PLCB4, PLCG2, PLCXD2, PLEKHA2, PLEKHA7, PLEKHG3, PLIN2, PLIN5, PLLP, PLSCR4, PLXNA1, PLXNC1, PLXND1, PMEL, PNMA1, PNPLA8, PODXL, POFUT2, POLD3, POLR2B, POLR2C, POP1, POP4, POP5, POU2AF3, POU3F3, POU6F2, PP2D1, PPARA, PPARGC1A, PPCDC, PPFIBP1, PPFIBP2, PPM1L, PPM1N, PPP1R14C, PPP1R15A, PPP1R16B, PPP1R1A, PPP1R2, PPP1R3G, PPP2R1B, PPP2R5C, PPP2R5E, PPP3CA, PPP5C, PRAM1, PRDM11, PREX1, PREX2, PRG2, PRKAG2, PRKCH, PRLR, PRR5, PRUNE2, PSAP, PSD3, PSMA6, PSMC4, PSTPIP1, PTK2, PTK2B, PTPN1, PTPN2, PTPN9, PTPRD, PTPRE, PTPRG, PTPRM, PTPRO, PUS1, PYGB, RAB11A, RAB12, RAB31, RAB36, RAB8B, RAI14, RAPGEF2, RAPGEF5, RARB, RARRES1, RARRES2, RASA3, RASD2, RASGEF1B, RASSF8, RBBP6, RBCK1, RBM38, RBM47, RBMS3, RBPMS, RCL1, RCN2, RELL1, RFC5, RFWD3, RGL4, RGS6, RHOBTB2, RHOBTB3, RIC8B, RIN2, RIN3, RIPK2, RMI2, RNF130, RNF138, RNF139, RNF144A, RNF19A, RNF24, RNH1, RORA, RPL13, RPL17-C18orf32, RPL23, RPL8, RPUSD4, RUNX1, RWDD2B, SALL4, SAMD4A, SAMSN1, SAP25, SAXO4, SAXO6, SCAMP1, SCARB1, SCARB2, SCGB1A1, SCIN, SCN4B, SCTR, SDC2, SDCBP, SEC11A, SEC14L1, SEC14L5, SEMA6D, SENP8, SERGEF, SERINC5, SERPINH1, SETBP1, SETD6, SF3B2, SF3B3, SFI1, SFRP2, SFRP4, SGPP2, SGSM1, SH2B3, SH2D3A, SH2D4A, SH3BP2, SH3GL1, SH3PXD2B, SH3RF1, SH3RF3, SH3TC2, SHANK2, SHB, SHISA9, SHROOM3, SIK2, SIK3, SIL1, SIPA1L1, SIPA1L3, SIRPA, SIRPB2, SIRT6, SIVA1, SKAP2, SKIC8, SLC12A7, SLC13A1, SLC15A4, SLC1A1, SLC1A3, SLC23A2, SLC24A3, SLC25A1, SLC25A18, SLC25A37, SLC25A4, SLC26A2, SLC28A1, SLC29A4, SLC2A3, SLC2A9, SLC35B4, SLC35F4, SLC35H1, SLC36A1, SLC38A1, SLC38A2, SLC38A6, SLC38A7, SLC38A9, SLC39A14, SLC39A9, SLC41A2, SLC4A11, SLC52A3, SLC6A6, SLC9A9, SLC9B2, SLC9D1, SLCO2B1, SLCO3A1, SLIRP, SLIT2, SLMAP, SMAD3, SMAD6, SMAD7, SMCO4, SMIM19, SMIM20, SMTN, SMURF1, SNAI1, SND1, SNN, SNRNP25, SNRNP35, SNRPA, SNTA1, SNX19, SNX25, SNX29, SNX5, SNX8, SOCS2, SORBS1, SORBS2, SORCS2, SORL1, SOX12, SOX18, SOX5, SOX6, SOX7, SPATA33, SPC24, SPIDR, SPIRE1, SPMIP2, SPMIP6, SPP1, SPPL3, SPRY4, SPTBN1, SPTLC2, SRD5A1, SRL, SRP14, SRSF8, SRXN1, SSPN, ST14, ST3GAL1, ST3GAL4, ST6GAL1, ST8SIA1, STARD13, STAT1, STAU2, STC1, STEAP1B, STIM1, STK10, STK24, STK33, STK38L, STOML1, STOX2, STRA6, STX2, STXBP6, SULT4A1, SUMF1, SUN1, SUSD2, SYN3, SYNE2, SYNM, SYNPO2, SYPL1, SYS1, SYT13, TACC1, TACC2, TAF1C, TANC1, TARP, TAX1BP1, TBC1D1, TBC1D22A, TBC1D9, TBCA, TBCB, TBL1XR1, TBXAS1, TCF4, TDRP, TELO2, TENM2, TENM4, TERF2, TESC, TESPA1, TFDP2, TG, TGFBR2, TGFBR3, TGM2, THAP5, THBS1, THBS4, THEMIS2, THSD4, THSD7A, TIMP3, TJP2, TKT, TLE1, TLE3, TLN2, TLR1, TLR2, TLR5, TM4SF18, TM4SF4, TMA7, TMBIM6, TMC1, TMC7, TMCC3, TMED4, TMED6, TMEM106B, TMEM106C, TMEM108, TMEM174, TMEM176B, TMEM213, TMEM230, TMEM231, TMEM233, TMEM41B, TMEM45B, TMEM80, TMEM91, TMOD2, TMT1A, TMTC1, TMTC2, TNFAIP8, TNFRSF10B, TNFRSF10D, TNFRSF11A, TNFRSF11B, TNFRSF1A, TNFSF10, TNIK, TNIP1, TNPO3, TNRC6B, TNS3, TOB2, TOX, TOX3, TPD52, TPM1, TPRG1, TPSG1, TPST1, TRABD, TRABD2B, TRAF3, TRAK1, TRANK1, TRAPPC2L, TRAPPC9, TRIM2, TRIM55, TRIM56, TRIO, TRMT44, TRMU, TRPM3, TRPS1, TRPT1, TSC22D2, TSHR, TSHZ1, TSHZ2, TSPAN12, TSPAN18, TSPAN9, TST, TTC39B, TTC7B, TTLL5, TTYH3, TUBGCP5, TWSG1, TXN2, TXNDC16, TYW2, U2AF1, UBALD1, UBASH3B, UBE2D3, UBE2H, UBE2V1, UBE3B, UBN1, UBOX5, UBXN8, UCHL1, UGT2B7, UGT8, UHRF1, UNC13C, UPF1, USP10, USP3, USP31, UVSSA, VASN, VCAN, VCPKMT, VDR, VEZF1, VEZT, VGLL4, VHL, VOPP1, VPS37A, WASL, WDR59, WDR7, WDR72, WFDC1, WFDC5, WNK1, WNT11, WWC1, WWOX, WWP2, WWTR1, XPO7, XPOT, XXYLT1, XYLT1, YAP1, YEATS4, YIPF5, YKT6, YPEL2, YWHAG, YWHAZ, ZBTB16, ZBTB38, ZBTB7C, ZC3H14, ZC3H7A, ZC3HAV1, ZC3HC1, ZCCHC2, ZCCHC8, ZDHHC14, ZDHHC7, ZFAT, ZFHX3, ZFP36L1, ZFP41, ZFPM2, ZFYVE19, ZHX2, ZMIZ1, ZMIZ2, ZNF143, ZNF146, ZNF205, ZNF254, ZNF276, ZNF3, ZNF366, ZNF397, ZNF407, ZNF416, ZNF423, ZNF429, ZNF433, ZNF532, ZNF579, ZNF586, ZNF596, ZNF608, ZNF626, ZNF66, ZNF668, ZNF678, ZNF682, ZNF704, ZNF736, ZNF77, ZNF808, ZNF816, ZNF821, ZNF827, ZNF853, ZNRF1, ZSCAN18, ZSWIM1

Column: 41467_2023_35833_MOESM9_ESM.xlsx-Supplementary_Data_6-Supplementary_Data_6_Differential_Gene_Expression
Caption: Normalized gene expression was computed for all 1**6**  Supplementary Data 6
Genes (105): AEBP1, AHR, ANKZF1, ARID5A, ARNT2, BARX2, BCL6, BCL6B, BHLHE41, CEBPB, CSRNP1, DDIT3, DMRT2, ELF3, EMX2, EPAS1, ESRRA, ETS1, FLI1, FOS, FOXC1, FOXI1, FOXJ3, FOXP1, FOXQ1, GATA2, HES4, HEYL, HLX, HMGN3, HNF1B, HNF4A, HOXA10, HOXA3, HOXA7, HOXA9, HOXB6, HOXD9, HSF4, ID1, IRF1, IRF5, IRF6, IRF7, IRX3, JDP2, JUN, JUNB, MAF, MAFB, MBNL2, MECOM, MEF2C, MSANTD3, MSC, MXI1, MYC, NFIX, NFKB2, NKX6-1, NPAS2, NR1H3, NR1H4, NR2F2, NR2F6, NR3C1, NR4A1, PAX2, PLSCR1, POU5F1, PPARG, PRDM4, RELB, RUNX1, SATB1, SKI, SMAD3, SMYD3, SOX18, SOX4, SOX9, SPI1, SREBF2, STAT1, STAT2, STAT3, TBX2, TCF4, TEF, TFCP2L1, TGIF1, THRB, TSC22D3, VDR, ZBTB47, ZBTB7B, ZEB2, ZFP90, ZNF219, ZNF226, ZNF395, ZNF486, ZNF503, ZNF581, ZNF664

Column: 41467_2023_35833_MOESM7_ESM.xlsx-Supplementary_Data_4-Unnamed_1
Caption: RCC has recurrent mutations in genes involved in the chromatin remodeling and histone methylation pathways7,8,**4**  Supplementary Data 4
Genes (409): ABCB11, ABL1, ACVR1, AKT1, AKT2, AKT3, ALK, ALOX12B, APC, ARHGEF12, ARID1A, ARID1B, ARID2, ASXL1, ATM, ATR, ATRX, AURKA, AURKB, AXIN2, B2M, BABAM2, BAP1, BARD1, BCL11B, BCL2, BCL2L1, BCL6, BLM, BMPR1A, BRAF, BRCA1, BRCA2, BRCC3, BRD3, BRIP1, BUB1B, CADM2, CARD11, CASP8, CBFA2T3, CBFB, CBL, CBLB, CCND1, CCND2, CCND3, CD274, CD58, CD79B, CDC73, CDH1, CDH4, CDK1, CDK12, CDK2, CDK4, CDK5, CDK6, CDK8, CDKN1A, CDKN1B, CDKN1C, CDKN2A, CDKN2B, CDKN2C, CEBPA, CHEK1, CHEK2, CIITA, COL7A1, COP1, CREBBP, CRKL, CRTC2, CSF1R, CSF3R, CTCF, CTLA4, CTNNA1, CTNNB1, CUX1, CXCR4, CYLD, DAXX, DCLRE1C, DDR2, DEPDC5, DICER1, DIS3, DIS3L2, DKC1, DMC1, DNMT3A, DOCK8, EGFR, EGLN1, ELOC, EME1, ENG, EP300, EPCAM, EPHA3, EPHA5, EPHA7, ERBB2, ERBB3, ERBB4, ERCC2, ERCC3, ERCC4, ERCC5, ERCC6, ERG, ESR1, ETV1, ETV4, ETV5, ETV6, EWSR1, EXO1, EXT1, EZH2, FAAP100, FAAP20, FANCA, FANCC, FANCD2, FANCE, FANCG, FANCL, FANCM, FAS, FBXW7, FGFR1, FGFR2, FGFR3, FGFR4, FH, FKBP9, FLCN, FLT1, FLT3, FLT4, FOXA1, FOXL2, FUS, GALNT12, GATA2, GATA3, GATA4, GATA6, GBA1, GEN1, GLI1, GLI2, GLI3, GNA11, GNAQ, GNAS, GPC3, GSTM5, H3-3A, H3-3B, H3C2, H3C3, HABP2, HFE, HMBS, HNF1A, HOXB13, HRAS, ID3, ID4, IDH1, IDH2, IGF1R, IKZF1, IKZF3, IL7R, INSIG1, ITK, JAK1, JAK2, JAZF1, KAT6A, KAT6B, KCNIP1, KDM5A, KDM6B, KDR, KIF1B, KIT, KLF4, KLLN, KMT2A, KMT2D, KRAS, LIG4, LMO3, MAF, MAFB, MAP2K1, MAP2K4, MAP3K1, MAPK1, MAX, MBD4, MCL1, MCM8, MDM2, MDM4, MECOM, MET, MITF, MLH1, MLH3, MPL, MRE11, MSH2, MSH6, MTA1, MTAP, MTOR, MUTYH, MYB, MYBL1, MYC, MYCL, MYCN, MYD88, NBN, NECTIN4, NEGR1, NEIL2, NF1, NF2, NFE2L2, NFKBIA, NFKBIE, NFKBIZ, NKX2-1, NKX3-1, NOTCH1, NOTCH2, NPM1, NPRL2, NRAS, NRG1, NSD1, NSD3, NT5C2, NTHL1, NTRK1, NTRK2, NTRK3, OGG1, PALB2, PAX5, PAXIP1, PBRM1, PDCD1LG2, PDGFRA, PDGFRB, PHF6, PHOX2B, PIK3C2B, PIK3CA, PIK3R1, PIM1, PMS1, PMS2, PNRC1, POLB, POLE, POLH, POLQ, POT1, PPARG, PPM1D, PRAME, PRDM1, PRF1, PRKAR1A, PRKCI, PRKCZ, PRKDC, PRKN, PRPF40B, PRPF8, PRSS1, PTCH1, PTEN, PTK2, PTK2B, PTPN11, PTPN14, QKI, RAC1, RACK1, RAD21, RAD50, RAD51C, RAD51D, RAD52, RAD54B, RAF1, RARA, RASA1, RB1, RBL2, RECQL4, REL, RET, RHBDF2, RHEB, RHOA, RHOT1, RICTOR, RIF1, RINT1, RIT1, RNF43, RNF8, ROS1, RPA1, RPL26, RPTOR, RSPO2, RSPO3, RUNX1, RUNX1T1, SBDS, SDHA, SDHB, SDHC, SDHD, SERPINA1, SETBP1, SETD2, SF3B1, SH2B3, SLC25A13, SLITRK6, SLX1A, SLX1B, SLX4, SMAD2, SMAD4, SMARCA4, SMARCB1, SMARCE1, SMC3, SMO, SOCS1, SOS1, SOX2, SOX9, SPOP, SQSTM1, SRSF2, STAG1, STAG2, STAT3, STAT6, STK11, SUFU, SUZ12, TAL1, TAL2, TCF3, TCF7L1, TCF7L2, TDG, TENT5C, TERT, TET1, TET2, TLX3, TMEM127, TMPRSS2, TNFAIP3, TOPBP1, TP53, TRAF3, TRAF7, TRIM37, TSC1, TSC2, TSHR, U2AF1, UBE2T, UIMC1, UROD, USP28, VEGFA, VHL, WRN, XPA, XPC, XPO1, XRCC2, XRCC3, XRCC4, XRCC5, XRCC6, YAP1, ZNF217, ZNRF3
